Gene lists read by software from the paper's tables and supplementary files (Rummagene). Names were converted to human gene symbols, whatever the organism studied; row order is not kept.

Genes (74): MRPL1, MRPL10, MRPL11, MRPL12, MRPL13, MRPL14, MRPL15, MRPL16, MRPL17, MRPL18, MRPL19, MRPL2, MRPL20, MRPL21, MRPL22, MRPL23, MRPL24, MRPL27, MRPL28, MRPL3, MRPL30, MRPL32, MRPL33, MRPL34, MRPL35, MRPL36, MRPL37, MRPL38, MRPL39, MRPL4, MRPL40, MRPL41, MRPL42, MRPL43, MRPL44, MRPL45, MRPL46, MRPL47, MRPL48, MRPL49, MRPL50, MRPL51, MRPL52, MRPL53, MRPL54, MRPL55, MRPL9, MRPS10, MRPS11, MRPS12, MRPS14, MRPS15, MRPS16, MRPS17, MRPS18A, MRPS18B, MRPS18C, MRPS2, MRPS21, MRPS22, MRPS23, MRPS24, MRPS25, MRPS26, MRPS28, MRPS30, MRPS31, MRPS33, MRPS34, MRPS35, MRPS5, MRPS6, MRPS7, MRPS9
Column: gb-2007-8-10-r216-S2.xls-Sheet1-Unnamed_6
Caption: D. melanogaster and human CRPs, together with their RefSeq accession numbers. Additional data file **2**  Additional File 2Comparison of the physical characteristics of D. melanogaster and human MRPs, together with their RefSeq accession numbers  Click here for file

Genes (76): RPL10, RPL10A, RPL11, RPL12, RPL13, RPL13A, RPL14, RPL15, RPL17, RPL18, RPL18A, RPL19, RPL21, RPL22, RPL23, RPL23A, RPL24, RPL26, RPL27, RPL27A, RPL28, RPL29, RPL3, RPL30, RPL31, RPL32, RPL34, RPL35, RPL35A, RPL36, RPL36A, RPL37, RPL37A, RPL38, RPL39, RPL4, RPL41, RPL5, RPL6, RPL7, RPL7A, RPL8, RPL9, RPLP0, RPLP1, RPLP2, RPS10, RPS11, RPS12, RPS13, RPS14, RPS15, RPS15A, RPS16, RPS17, RPS18, RPS19, RPS2, RPS20, RPS21, RPS23, RPS24, RPS25, RPS26, RPS27, RPS28, RPS29, RPS3, RPS3A, RPS4X, RPS5, RPS6, RPS7, RPS8, RPS9, RPSA
Column: gb-2007-8-10-r216-S1.xls-Sheet1-Unnamed_6
Caption: additional data are available with the online version of this paper. Additional data file **1**  Additional File 1Comparison of the physical characteristics of D. melanogaster and human CRPs, together with their RefSeq accession numbers  Click here for file

Genes (76): KGD4, MRPL1, MRPL10, MRPL11, MRPL12, MRPL13, MRPL14, MRPL15, MRPL16, MRPL17, MRPL18, MRPL19, MRPL2, MRPL20, MRPL21, MRPL22, MRPL23, MRPL24, MRPL27, MRPL28, MRPL3, MRPL30, MRPL32, MRPL33, MRPL34, MRPL35, MRPL36, MRPL37, MRPL38, MRPL39, MRPL4, MRPL40, MRPL41, MRPL42, MRPL43, MRPL44, MRPL45, MRPL46, MRPL47, MRPL48, MRPL49, MRPL50, MRPL51, MRPL52, MRPL53, MRPL54, MRPL55, MRPL9, MRPS10, MRPS11, MRPS12, MRPS14, MRPS15, MRPS16, MRPS17, MRPS18A, MRPS18B, MRPS18C, MRPS2, MRPS21, MRPS22, MRPS23, MRPS24, MRPS25, MRPS26, MRPS27, MRPS28, MRPS30, MRPS31, MRPS33, MRPS34, MRPS35, MRPS5, MRPS6, MRPS7, MRPS9
Column: gb-2007-8-10-r216.nxml--Unnamed_0
Caption: because both CRPs and MRPs have been well-characterized in humans [5,6]. Tables 1 and **2**  The MRP genes of D. melanogasterHuman MRPMRPS2MRPS5MRPS6MRPS7MRPS9MRPS10MRPS11MRPS12MRPS14MRPS15MRPS16MRPS17MRPS18AMRPS18BMRPS18CMRPS21MRPS22MRPS23MRPS24MRPS25MRPS26MRPS27MRPS28DAP3/MRPS29MRPS30MRPS31MRPS33MRPS34MRPS35MRPS36MRPL1MRPL2MRPL3MRPL4MRPL9MRPL10MRPL11MRPL12MRPL13MRPL14MRPL15MRPL16MRPL17MRPL18MRPL19MRPL20MRPL21MRPL22MRPL23MRPL24MRPL27MRPL28MRPL30MRPL32MRPL33MRPL34MRPL35MRPL36MRPL37MRPL38MRPL39MRPL40MRPL41MRPL42MRPL43MRPL44MRPL45MRPL46MRPL47MRPL48MRPL49MRPL50MRPL51MRPL52MRPL53MRPL54MRPL55LACTB/MRPL56

Paper: PMC2246290
